Paper: PMC13558554
Gene lists read by software from the paper's tables and supplementary files (Rummagene). Names were converted to human gene symbols, whatever the organism studied; row order is not kept.

Column: v1.xml-Table_4-Unnamed_0
Genes (7): F3, F7, ATP5PF, F9, F2, F8, F5
